Paper: PMC12494846
Source: Rummagene, which extracts columns of genes from supplementary tables. Genes are given as human symbols even where the study used another organism, and not in the table's order.

Column: mmc1.xlsx-Sheet1-Gene_name
Genes (28): LHFPL3, DBH, JPH1, IGSF10, CHST6, RASGRP3, TIMM23, TRPM8, ARHGAP25, TIAM1, ANKRD18A, IFNA21, STOX2, RAI14, MARCHF4, ST6GAL1, MAD1L1, CUX1, ESRRG, TAOK3, UNC5D, CDK14, KIF6, KCNQ1, SLC4A1, PPARD, HLA-DQA1, SIK2

Column: mmc2.xlsx-Sheet1-Gene_name
Genes (27): RASGRP3, TRPM8, TIMM23, NFIA, LHFPL3, STOX2, COLEC11, MARCHF4, ARHGAP25, DBH, PPARD, MAD1L1, JPH1, ANKRD18A, CDK14, ESRRG, CHST6, SLC4A1, SACK1A, CUX1, TIAM1, KCNQ1, IGSF10, SIK2, UNC5D, TAOK3, HLA-DQA1

Column: mmc3.xlsx-Sheet1-Gene_name
Genes (28): IGSF10, CUX1, KIF6, HLA-DQA1, ESRRG, JPH1, KCNQ1, CHST6, ANKRD18A, IFNA21, ARHGAP25, MARCHF4, UNC5D, RASGRP3, RAI14, TAOK3, CDK14, SACK1A, NFIA, ST6GAL1, PPARD, TIAM1, LHFPL3, DBH, TRPM8, STOX2, COLEC11, SIK2

Column: mmc4.xlsx-Sheet1-Gene_name
Genes (29): NFIA, TRPM8, ST6GAL1, KCNQ1, RAI14, TAOK3, SIK2, ANKRD18A, ARHGAP25, UNC5D, PPARD, STOX2, CHST6, MARCHF4, HLA-DQA1, SACK1A, RASGRP3, LHFPL3, CDK14, MAD1L1, CUX1, SLC4A1, IFNA21, IGSF10, DBH, TIMM23, COLEC11, KIF6, ESRRG

Column: mmc5.xlsx-Sheet1-Gene_name
Genes (28): PPARD, IGSF10, STOX2, KCNQ1, HLA-DQA1, CHST6, ST6GAL1, TRPM8, ESRRG, TIAM1, COLEC11, NFIA, TAOK3, SIK2, TIMM23, JPH1, ARHGAP25, SLC4A1, CDK14, UNC5D, CUX1, MAD1L1, SACK1A, IFNA21, LHFPL3, MARCHF4, DBH, RAI14
